Source: Rummagene, which extracts columns of genes from supplementary tables. Genes are given as human symbols even where the study used another organism, and not in the table's order.

Genes (7): MCAM, CD34, PTPRC, CD19, NT5E, CD14, THY1
Column: SCI2016-6579463.nxml--Day_0; SCI2016-6579463.nxml--Day_5
Caption: CD14CD19CD34CD45CD73CD90CD105CD146HLA-ABCHLA-DR7-AAD

Paper: PMC4969547
